Paper: PMC7744760 (part 1 of 2)
Source: Rummagene, which extracts columns of genes from supplementary tables. Genes are given as human symbols even where the study used another organism, and not in the table's order.

Column: Data_Sheet_2.xlsx-Table_S1-Table_S1_Shared_genetic_risk_factors_between_CAD_and_CKD_in_GWAS
Caption: pleiotropic effects and are associated with both the two diseases (Solovieff et al., 2013; **Supplementary Table 1**)  Click here for additional data file
Genes (17): ABTB3, ATXN2, BCAS3, FGF5, GLI2, GUCY1A1, IGF2R, KCNH7, LPA, PARP1, PKD2L1, RNLS, SHROOM3, SLC22A2, THSD7A, VEGFA, ZNF618

Column: Data_Sheet_2.xlsx-Table_S3-Table_S3_Associated_Genes_with_CAD_using_MAGMA
Caption: pleiotropic effects and are associated with both the two diseases (Solovieff et al., 2013; **Supplementary Table 1**)  Click here for additional data file
Genes (756): ABCG5, ABCG8, ABI2, ACAD10, ACER2, ACOX1, ACSS2, ACTN1, ACTR2, ACVR2A, ACYP1, ADAM15, ADAMTS7, ADAMTSL2, ADAR, ADK, AIDA, ALDH2, ALKBH5, AMIGO3, AMT, ANAPC13, ANKRD50, ANKRD52, ANXA9, AP1M2, AP3D1, AP3M1, AP4M1, AP5B1, APEH, APOA1, APOA4, APOB, APOC1, APOC2, APOC3, APOC4, APOE, APOF, ARHGEF19, ARHGEF26, ARL15, ARL3, ARL4D, ARLN, ARMC8, ARMS2, AS3MT, ATAD2B, ATG4D, ATP2B1, ATP5MC1, ATP6V0A1, ATP8B2, ATPAF2, ATXN2, AXIN2, AXL, AZGP1, B3GNT3, B3GNT8, B4GALT5, B9D2, BACE1, BACH1, BBOX1, BBS10, BCAM, BCAP29, BCAR1, BCAS3, BCKDHA, BCL3, BLM, BLTP2, BMAL1, BNIP1, BNIPL, BORCS7, BRAP, BROX, BSN, BSND, BTBD10, BTBD19, C12orf43, C19orf38, C1orf50, C2orf68, C4orf17, C4orf51, C6orf15, CAB39L, CABIN1, CALCOCO2, CAMK2G, CAMKV, CAMP, CARM1, CARS2, CASTOR1, CAVIN1, CBLC, CCDC157, CCDC167, CCDC30, CCDC85C, CCDC92, CCDC97, CCHCR1, CCNL1, CCR10, CCT8, CD302, CDC25A, CDHR4, CDKN2A, CDKN2B, CDKN2D, CDSN, CEACAM16, CELF3, CELSR2, CENPA, CENPW, CEP120, CEP20, CEP63, CEP70, CERS2, CFAP161, CFDP1, CH25H, CHCHD1, CHMP1A, CHN1, CHST5, CHST6, CKS1B, CLDN19, CLPTM1, CNNM2, CNPY2, CNPY4, CNTNAP1, COASY, COG5, COL4A1, COL4A2, COPS6, COQ10A, CPLANE2, CPNE7, CS, CSNK1G3, CTAGE1, CTRB1, CTRB2, CTSH, CTSK, CUX2, CXCL12, CYP17A1, CYP20A1, CYP26A1, CYP26C1, CYP2S1, CYP46A1, CYP4F11, CYP4F2, DAG1, DCST1, DCST2, DENND1B, DENND3, DENND5A, DGKH, DHX36, DHX58, DHX8, DISP1, DMAC2, DMPK, DMWD, DNAJC7, DNM2, DOCK6, DOT1L, DPH1, DPYSL5, DRC3, DRG2, DSTN, DUS4L, DUSP6, DYDC1, DYDC2, DYNC2LI1, DYNLT4, EDEM2, EDNRA, EFNA1, EFNA3, EFNA4, EHBP1, EHBP1L1, EIF2B2, EIF2B3, ELAPOR1, ELFN1, EML2, ENSA, EPHA2, ERMAP, ERP29, ESYT3, ETV4, EXOC6, EXOC6B, EXOSC5, EZH1, F2RL1, FAAP20, FABP2, FAM117B, FAM133B, FAM177A1, FAM177B, FAM194C, FAM89B, FBF1, FBXO24, FBXO42, FBXO46, FCHO1, FER, FES, FGD5, FHL3, FHL5, FKBP1B, FLAD1, FLT1, FNDC3B, FOLH1, FOXA3, FTMT, FTO, FURIN, GAB1, GALK1, GALNT4, GATAD1, GBE1, GGCX, GGT5, GHDC, GHSR, GIGYF2, GIP, GIPR, GJC3, GLI4, GLP1R, GLS2, GMCL1, GMPPB, GNA14, GOLPH3L, GOSR2, GPC2, GPIHBP1, GPR149, GPR179, GPR22, GPX1, GSS, GUCY1A1, GUCY1A2, GUCY1B1, H2AZ2, H3-3B, HAUS6, HBP1, HCRT, HDDC3, HDGFL1, HECTD3, HELLS, HHIPL1, HHIPL2, HIC1, HIPK3, HNF1A, HNRNPUL1, HORMAD1, HOXB13, HOXC4, HSD17B1, HSF2BP, HSPB9, HSPG2, ICA1L, IFIT2, IFIT3, IFT20, IGF2BP1, IGF2R, IL10, IL23A, IL6R, ILF3, ING1, INKA1, INPP5B, INSL3, INTS1, INTS10, IP6K1, IPO7, IPO9, IRAK1BP1, IRF2BP1, ITGB1BP1, ITGB4, ITGB8, IZUMO4, JAK3, JCAD, KALRN, KANK2, KAT2A, KAT5, KBTBD12, KCNE2, KCNH4, KCNJ13, KCNK3, KCNK5, KCNK7, KCNN3, KEAP1, KLHDC10, KRI1, LDHD, LDLR, LDLRAD2, LENEP, LIF, LIPA, LIPG, LPA, LPIN3, LPL, LRP1, LRP10, LY6H, LY75-CD302, MACC1, MAD2L1, MAFK, MAN2A2, MAP1S, MAP3K11, MAPKAPK5, MAT1A, MAT2A, MCL1, MCM7, MCU, MED22, MEOX1, MFSD2B, MIA3, MIP, MLH3, MLX, MMAA, MMP13, MMP14, MMP24, MMP3, MNT, MOB3A, MON1A, MORF4L1, MORN1, MRAS, MRPL38, MRPL9, MRPS6, MSL2, MST1, MST1R, MTAP, MTTP, MUC21, MUC22, MUCL3, MYBPHL, MYH11, MYH7B, MYL2, MYL6, MYL6B, MYO15A, MYO1A, MYOZ2, N4BP2L1, N4BP2L2, NAA25, NAB2, NAGLU, NAV1, NAXD, NBEAL1, NDE1, NDST2, NECTIN2, NEFH, NEK8, NEK9, NEMP1, NICN1, NIPSNAP1, NKIRAS2, NME6, NME9, NOA1, NOC3L, NR2C2, NRIP3, NRP1, NT5C2, OASL, OAZ3, OBP2B, OGDH, OR10H1, OR10H4, OR10H5, OR11L1, OR2AE1, OR2L8, OR2T8, OR2W3, ORC4, OSM, OVCA2, OVOL1, P3H1, PAK1, PAN2, PAWR, PBXIP1, PCCB, PCNX3, PCSK9, PDE1A, PDE5A, PDE8A, PDGFD, PDLIM5, PDS5B, PEX1, PFN4, PGF, PHACTR1, PHB1, PHETA1, PHF11, PHIP, PIF1, PLAU, PLCG1, PLEKHA1, PLEKHH2, PLEKHH3, PLEKHJ1, PLEKHM1, PLEKHO2, PLG, PLIN2, PLK3, PLPP3, PMFBP1, PMVK, POC1B, POC1B-GALNT4, POFUT4, POLG2, POLR2B, POU5F1, PPCS, PPIA, PPIH, PPIL4, PPM1D, PPP2R2A, PPP2R3A, PPP2R3C, PRC1, PREX1, PROCA1, PROCR, PRTG, PRXL2A, PSMC3IP, PSMG3, PSORS1C1, PSORS1C2, PSRC1, PSTPIP1, PTCH2, PTGIS, PTPN11, PTPRJ, PURB, PVRIG, PWWP2B, PYGB, PYGO1, PYGO2, PYHIN1, QPCTL, QTRT1, RAB34, RAB5C, RAI1, RAMP2, RAPH1, RASGRF1, RBM23, RBM48, RBMS1, RCBTB1, RCCD1, RCN2, RELA, REM2, REST, RETREG3, RFT1, RHOA, RIIAD1, RIMKLA, RNASEH2C, RNF123, RNF181, RNF214, RNF215, RNF41, RNF8, RORC, RPL13, RPL23A, RPL6, RPL7A, RPRML, RPS6, RPS6KL1, RRAGA, RRBP1, RRP1B, RSPH6A, RTN4RL1, RUVBL1, S100Z, S1PR5, SAYSD1, SBF2, SCARB1, SCUBE2, SDF2, SEC61A1, SETDB1, SETDB2, SF3A1, SF3A3, SFTPB, SFXN2, SGSM2, SH2B3, SH2D4B, SH2D6, SH3PXD2A, SHC1, SHE, SHISA4, SIPA1, SIX5, SKI, SLC22A1, SLC22A2, SLC22A3, SLC2A12, SLC39A5, SLC44A2, SLC45A4, SLCO1B1, SLK, SMAD3, SMAD7, SMARCA4, SMARCA5, SMARCC2, SMG6, SMUG1, SNF8, SNRPD2, SOCS7, SORT1, SPC24, SPECC1L, SPG7, SPHKAP, SPIN1, SPINK2, SPINK8, SPR, SPRYD4, SRD5A3, SREBF1, SRFBP1, SRR, ST3GAL4, STAG1, STAG3, STAT2, STAT3, STAT5B, STAT6, STKLD1, STN1, SUMO4, SUPT6H, SURF1, SURF2, SURF4, SUSD2, SVBP, SWAP70, SYMPK, SYN3, TAB2, TAF1A, TAF6, TBC1D10A, TBC1D12, TBPL1, TBXAS1, TCF19, TCF21, TCTA, TDRD10, TDRKH, TEN1, TENT4A, TENT5A, TEX2, TGFB1, THADA, THOC5, TIMELESS, TIMM29, TIMP3, TLCD1, TMED1, TMED10, TMEM116, TMEM150A, TMEM165, TMEM170A, TMEM184A, TMEM184C, TMEM41B, TMEM61, TMEM91, TMEM97, TNFAIP1, TNS1, TOM1L2, TOMM40, TOP1, TP53I3, TRAF4, TRAFD1, TRAIP, TRIB1, TRIM4, TRIM47, TRIM58, TRIM64C, TRIM65, TRIM8, TRPC4AP, TSEN15, TSPAN14, TSPAN3, TSR1, TTLL6, TUBG1, TUBG2, UBA7, UBC, UBE2Q1, UBE2Z, UBXN2A, UFL1, UNC13A, UNC13D, UNC45A, UNK, UROD, USP10, USP39, USP53, UTP11, VAMP5, VAMP8, VCL, VMA12, VPS25, VWC2L, WBP2, WDCP, WDR12, WEE1, WNK4, WNT3, WNT9B, YBX1, YIPF2, ZBTB7B, ZC2HC1C, ZC3HC1, ZEB1, ZEB2, ZFP1, ZFP36L2, ZFP41, ZHX3, ZKSCAN1, ZMIZ2, ZMYND12, ZNF3, ZNF385C, ZNF397, ZNF589, ZNF638, ZNF652, ZNF664, ZNF827, ZNRD2, ZSCAN21

Column: Data_Sheet_2.xlsx-Table_S4-Table_S4_Associated_Genes_with_CKD_using_MAGMA
Caption: pleiotropic effects and are associated with both the two diseases (Solovieff et al., 2013; **Supplementary Table 1**)  Click here for additional data file
Genes (814): ABCA4, ABCC2, ABCF3, ABCG4, ABHD16A, ABI3, ABRAXAS2, ACIN1, ACP2, ACP4, ACSM2A, ACSM5, ACVR2B, ACYP2, ADAM15, ADAMTS7, ADARB1, ADM, ADRA2B, AFF4, AFG2B, AFM, AFP, AGAP5, AGBL2, AGER, AGPAT1, AHCY, AHR, AIF1, AKR1A1, AKT2, ALB, ALG3, ALMS1, AMH, ANKS6, ANTXRL, AP1G1, AP2M1, AP3D1, AP3S1, AP5B1, APH1B, APOM, ARCN1, ARFGAP2, ARHGAP12, ARHGAP9, ARHGEF10L, ARHGEF26, ARID4B, ARMC9, ASAP3, ASH1L, ASTL, ASTN2, ATE1, ATF6B, ATG12, ATG7, ATOH7, ATP11A, ATP12A, ATP23, ATP6V1G1, ATP6V1G2, ATRIP, ATXN1, ATXN1L, ATXN2, ATXN7, B3GALNT2, BAG6, BAIAP3, BAK1, BCAS2, BCAS3, BHLHE23, BICDL2, BLVRB, BRAT1, BTN2A2, BTN3A1, BTN3A2, BTNL2, C14orf119, C14orf93, C19orf47, C1QTNF4, C1orf21, C2, C20orf141, C2CD2L, C2CD4D, C2orf78, C3orf22, C3orf49, C4BPA, C4BPB, C6orf47, C9, CA11, CA12, CALML6, CAMK2G, CAMK2N2, CAMKMT, CARD10, CASR, CASZ1, CBL, CBLN4, CCDC121, CCDC154, CCDC158, CCDC51, CCND1, CCNI2, CCT7, CD86, CDC25A, CDH24, CDK12, CDK17, CDO1, CDR2, CELF1, CELSR2, CEP170, CEP89, CFB, CFL1, CHAC1, CHCHD1, CHST12, CHST13, CIMIP5, CIMIP6, CLCN7, CLDN6, CLDN9, CLDND1, CLIC1, CLK2, CNNM1, COL17A1, COL6A3, COL7A1, COMMD4, COPB1, CORO1C, COX15, COXFA4L3, CPN1, CPS1, CPXM1, CRISPLD2, CSNK2B, CSPG5, CSTA, CSTPP1, CTCFL, CTDSP2, CTDSPL, CTSW, CUTC, CUX2, CYP26A1, CYP26C1, CYP2R1, CYRIA, DAB2, DAO, DBN1, DCAF12, DCDC1, DCST1, DCST2, DCUN1D4, DDAH2, DDB2, DDX39A, DDX39B, DEFB110, DEGS2, DENND2C, DES, DHRS11, DHX30, DHX36, DIDO1, DIP2C, DLEC1, DLL1, DLL4, DNAJB1, DNAL4, DNMBP, DOT1L, DPAGT1, DPM3, DRC12, DUOX1, DUOXA2, DUSP11, DUSP2, DVL3, DYNLRB1, E2F2, ECE2, ECPAS, EED, EFEMP2, EFNA1, EFNA3, EFNA4, EGFL8, EGFR, EGR4, EHBP1, EHBP1L1, EHMT2, EID1, EIF2B4, EIF2B5, EIF3B, ELMO1, ELOVL7, EML6, ENTPD7, ENTREP3, ERBB2, ERMP1, ESM1, ETS1, EVI2A, EVI2B, EVL, EVX2, EXD1, EXOG, F12, FAAP24, FAM120B, FAM13A, FAM162A, FAM180B, FAM20C, FAM47E, FAM89B, FARSA, FBXL20, FBXO22, FBXO41, FBXO45, FBXW12, FDPS, FGF14, FGF21, FGF3, FKBP9, FKBPL, FLAD1, FLYWCH1, FNBP4, FNDC3B, FNDC4, FOXM1, FRMD3, FRRS1, FTO, FUT1, FUT2, FXN, FYB1, GAB2, GABBR1, GABBR2, GADL1, GATM, GBA1, GCKR, GDF9, GGNBP2, GGPS1, GGT7, GHSR, GIPC1, GIPR, GJC2, GLI1, GLS2, GMPR, GNB1, GNGT2, GNPTG, GOLGA6C, GOT1, GP2, GPANK1, GPAT2, GPBP1L1, GPN1, GPR139, GPR149, GPR15, GPR153, GPR161, GPSM3, GRB7, GRK6, GSDMB, GTPBP4, H2AX, H4C8, HCFC1R1, HCN3, HDAC7, HERC3, HERC5, HES3, HINFP, HIPK4, HLA-DRA, HLA-DRB5, HLA-F, HLA-G, HMBS, HMGCLL1, HNRNPR, HOXC10, HOXC11, HOXC4, HOXC5, HOXC9, HOXD1, HOXD10, HOXD11, HOXD12, HOXD13, HOXD3, HOXD4, HOXD8, HOXD9, HPSE2, HRH1, HSD17B13, HSPA1A, HSPA1B, HSPA1L, HSPA4, HTR1D, HTR2B, HTRA1, HYOU1, IBA57, IDI1, IDI2, IFT172, IFT74, IGFBP5, IKZF3, IL18R1, IL18RAP, IL32, ILDR1, IMP3, ING3, INHBC, INHBE, INO80, INPP4B, INPP5K, ISCU, ITCH, ITGB2, IZUMO1, JAG1, JSRP1, KAT5, KBTBD4, KCNK10, KCNK7, KIF3A, KIF5B, KLHDC7A, KLHL24, KLHL27, KLHL29, KLHL8, KPNA1, KREMEN2, KRTCAP2, KRTCAP3, L3MBTL3, LACTB, LARP4B, LEAP2, LENEP, LFNG, LINGO1, LIPJ, LMAN2, LMOD2, LNPK, LOXL4, LRCH1, LRG1, LRP10, LRP2, LRRC19, LRRC3C, LSM14B, LSM2, LST1, LTA, LTB, LTBP3, LTO1, LY6G5B, LY6G5C, LY6G6C, LY6G6D, LY6G6F, MACROH2A1, MADD, MAMSTR, MAN2C1, MAP1LC3A, MAP3K11, MAP4, MARVELD3, MBNL1, MCCD1, MED1, MFNG, MIEN1, MIP, MIPOL1, MITF, MIX23, MLIP, MMP15, MMP25, MOG, MPIG6B, MPPED2, MRM1, MRPS30, MSH5, MSX2, MTCH2, MTX1, MTX2, MUC1, MUS81, MXD3, MYBPC3, MYBPHL, MYO19, MYOZ1, MYPN, MYT1, NADK, NAP1L5, NASP, NAT8, NCOA6, NCR3, NDST2, NDUFS3, NEIL1, NEU1, NEUROD2, NF1, NFIL3, NFKBIL1, NHERF4, NKX2-6, NLRX1, NOG, NOTCH4, NOTO, NPTXR, NPY, NR1H3, NRBP1, NRF1, NRG1, NRG4, NSD1, NSMCE4A, NTN5, NUDT19, NUP160, NUP54, OMG, OR2K2, OR2Y1, OR4B1, OR4C3, OR4S1, OR4X1, OR4X2, OR51S1, OR5K1, OR5K2, OTX1, OVOL1, PABIR1, PACSIN3, PALMD, PAQR4, PARP9, PBLD, PBX2, PCDHA1, PCDHA10, PCDHA9, PCDHAC1, PCK1, PCMTD2, PCNX1, PCNX3, PDE3B, PDGFC, PDIA6, PDILT, PDLIM7, PDP1, PDSS2, PEMT, PFKFB2, PFKFB4, PFN3, PGAP3, PHB1, PHETA1, PHLPP2, PHOSPHO1, PHTF2, PIGU, PIGW, PIGY, PIP5K1B, PKLR, PKMYT1, PKN1, PLA2G4A, PLAA, PLAU, PLCD1, PLCH2, PLCL2, PLD3, PLEKHJ1, PLIN4, PLIN5, PLXNB1, PNMT, POFUT4, PPARGC1A, PPM1B, PPM1G, PPP1R1B, PPT2, PRADC1, PRDM8, PRELID1, PREPL, PRKACB, PRKACG, PRKAG2, PRMT5, PRR7, PRRC2A, PRRT1, PRSS3, PRX, PSMA1, PSMA5, PSMA7, PSMB11, PSMB5, PSMC3, PSMD1, PSMD6, PSRC1, PTCH1, PTGER1, PTGS2, PTPMT1, PTPN21, PTPN9, PTPRA, PTPRJ, QKI, RAB24, RAB8B, RAI1, RAN, RANBP3L, RAPGEF3, RAPSN, RASA2, RASIP1, RELA, RERG, RGS14, RHOV, RNASEH2C, RNF168, RNF5, RNLS, ROCK2, RP1, RP9, RPS27L, RRAS2, RUSC1, S100A10, S100A11, SAPCD1, SART3, SBF2, SCAF1, SCAMP3, SCARB2, SCN5A, SCYL1, SDCCAG8, SEC24C, SECISBP2L, SELPLG, SEMA6B, SERTAD1, SERTAD2, SERTAD3, SF3A2, SFRP1, SH2B3, SH2D4B, SH3BP4, SHF, SHISA5, SHROOM1, SHROOM3, SHTN1, SIN3A, SIPA1, SKIC2, SKP2, SLC10A7, SLC17A9, SLC22A1, SLC22A2, SLC22A3, SLC25A29, SLC25A47, SLC28A2, SLC30A4, SLC34A1, SLC35E2B, SLC39A13, SLC39A8, SLC3A1, SLC44A4, SLC48A1, SLC4A1AP, SLC50A1, SLC66A3, SLC7A9, SLC9A2, SLC9A4, SLK, SLX9, SMAD1, SMARCC1, SMCO1, SMO, SMYD5, SNUPN, SNX11, SNX17, SNX32, SNX33, SNX6, SOBP, SORL1, SORT1, SOWAHA, SOX4, SPATA31H1, SPATA7, SPEG, SPI1, SPRYD4, SPTBN1, SQOR, SS18L1, SSH1, STAC2, STAMBP, STARD3, STARD7, STBD1, STC1, STK17B, STN1, STX2, SUPT3H, SUPT7L, SYNPO2L, SYPL2, TAF4, TAFA2, TAT, TBC1D3B, TBCE, TBX2, TBX4, TCAP, TCEA3, TCF21, TCF7L1, TCHHL1, TDRD12, TEAD4, TECR, TFAP2B, TFAP2D, TFCP2L1, TGFBR2, THBS3, THEM4, THEM5, THOC6, THOC7, TIAM1, TINAG, TMEM119, TMEM127, TMEM229B, TMEM239, TMEM268, TMEM50B, TMEM52, TMEM69, TMEM89, TNF, TNFRSF12A, TNP1, TNPO3, TOX3, TP53INP2, TPBG, TPRKB, TREX1, TRIB2, TRIM32, TRIM46, TSBP1, TSPAN12, TSPAN14, TSPAN33, TSPAN9, TSPYL6, UBAP2, UBE2H, UBE2Q2, UBE2R2, UCN2, UMOD, UNCX, UQCC4, UQCRC1, UQCRQ, UROC1, USP10, VARS1, VCL, VDR, VEGFA, VILL, VPS16, VPS18, VWA5B2, VWA7, WAC, WARS1, WASL, WDPCP, WDR25, WDR37, WDR5B, WDR72, YOD1, YY1, ZBP1, ZBTB12, ZBTB38, ZBTB7B, ZCCHC10, ZFP57, ZNF205, ZNF436, ZNF512, ZNF513, ZNF572, ZNF652, ZNF676, ZNRD2, ZPBP2

Column: Data_Sheet_2.xlsx-Table_S5-Table_S5_Associated_Genes_with_CAD_using_cFDR
Caption: pleiotropic effects and are associated with both the two diseases (Solovieff et al., 2013; **Supplementary Table 1**)  Click here for additional data file
Genes (867): ABCG5, ABCG8, ABI2, ACAD10, ACER2, ACOX1, ACSS2, ACTN1, ACTR2, ACVR2A, ACYP1, ADAM15, ADAM17, ADAMTS7, ADAMTSL2, ADAR, ADK, AGFG2, AIDA, ALDH2, ALKBH5, AMIGO3, AMT, ANAPC13, ANKIB1, ANKRD50, ANKRD52, ANXA9, AP1M2, AP3D1, AP3M1, AP4M1, AP5B1, APEH, APOA1, APOA4, APOB, APOC1, APOC2, APOC3, APOC4, APOE, APOF, ARHGEF19, ARHGEF26, ARL15, ARL3, ARL4D, ARLN, ARMC8, ARMS2, ARNT, AS3MT, ATAD2B, ATG4D, ATP2B1, ATP5MC1, ATP6V0A1, ATP8B2, ATPAF2, ATXN2, AXIN2, AXL, AZGP1, B3GNT3, B3GNT8, B4GALT5, B9D2, BACE1, BACH1, BBOX1, BBS10, BCAM, BCAP29, BCAR1, BCAS3, BCKDHA, BCL3, BECN1, BEST4, BLM, BLTP2, BMAL1, BNIP1, BNIPL, BORCS7, BRAP, BRCA2, BROX, BSN, BSND, BTBD10, BTBD19, C12orf43, C19orf38, C1orf50, C2orf68, C4orf17, C4orf51, C6orf15, CAB39L, CABIN1, CALCOCO2, CALCRL, CAMK2G, CAMKV, CAMP, CARM1, CARS2, CASTOR1, CAVIN1, CAVIN3, CBLC, CCDC157, CCDC167, CCDC30, CCDC85C, CCDC92, CCDC97, CCHCR1, CCNL1, CCR10, CCT8, CD302, CDC25A, CDHR4, CDKN2A, CDKN2B, CDKN2D, CDSN, CEACAM16, CELF3, CELSR2, CENPA, CENPW, CEP120, CEP20, CEP63, CEP70, CERS2, CFAP161, CFDP1, CH25H, CHCHD1, CHMP1A, CHN1, CHST5, CHST6, CKS1B, CLDN19, CLPTM1, CNIH3, CNNM2, CNPY2, CNPY4, CNTD1, CNTNAP1, COASY, COG5, COL4A1, COL4A2, COPS6, COQ10A, CPLANE2, CPNE7, CREBRF, CS, CSF1, CSNK1G3, CTAGE1, CTRB1, CTRB2, CTSH, CTSK, CTSS, CUX2, CXCL12, CYP17A1, CYP20A1, CYP26A1, CYP26C1, CYP2S1, CYP46A1, CYP4F11, CYP4F2, DAG1, DCPS, DCST1, DCST2, DENND1B, DENND3, DENND5A, DGKH, DHX36, DHX38, DHX58, DHX8, DISP1, DMAC2, DMPK, DMWD, DNAJC7, DNM2, DOCK6, DOT1L, DPEP1, DPH1, DPM3, DPYSL5, DRC3, DRG2, DSTN, DUS4L, DUSP6, DYDC1, DYDC2, DYNC2LI1, DYNLT4, DYSF, EDEM2, EDNRA, EEFSEC, EFHD1, EFNA1, EFNA3, EFNA4, EHBP1, EHBP1L1, EIF2B2, EIF2B3, ELAPOR1, ELFN1, EMILIN3, EML2, ENSA, ENTREP3, EPHA2, ERG, ERMAP, ERP29, ESYT3, ETV4, EXOC6, EXOC6B, EXOSC5, EZH1, F2RL1, FAAP20, FABP2, FAM117B, FAM133B, FAM177A1, FAM177B, FAM194C, FAM89B, FBF1, FBXL17, FBXO24, FBXO42, FBXO46, FCHO1, FER, FES, FGD5, FHL3, FHL5, FKBP1B, FLAD1, FLT1, FNDC3B, FOLH1, FOXA3, FTMT, FTO, FURIN, GAB1, GAB2, GAL3ST4, GALK1, GALNT4, GATAD1, GBA1, GBE1, GDF15, GGCX, GGT5, GGT7, GHDC, GHSR, GIGYF2, GIP, GIPR, GJC3, GLI4, GLP1R, GLS2, GMCL1, GMPPB, GNA14, GNAI3, GOLPH3L, GOSR2, GPC2, GPIHBP1, GPR149, GPR179, GPR22, GPR61, GPX1, GRM2, GSS, GUCY1A1, GUCY1A2, GUCY1B1, H2AZ2, H3-3B, HAUS6, HBP1, HCRT, HDDC3, HDGFL1, HECTD3, HELLS, HHIPL1, HHIPL2, HIC1, HIPK3, HLA-C, HNF1A, HNRNPUL1, HORMAD1, HOXB13, HOXC4, HOXC5, HOXC6, HSD17B1, HSF2BP, HSPB9, HSPG2, HTRA1, ICA1L, IFIT2, IFIT3, IFT20, IGF2BP1, IGF2R, IGFBP7, IL10, IL23A, IL6R, ILF3, ILRUN, INA, ING1, INKA1, INPP5B, INSL3, INTS1, INTS10, IP6K1, IPO7, IPO9, IRAK1BP1, IRF2BP1, ITGB1BP1, ITGB4, ITGB8, ITSN2, IZUMO4, JAK3, JCAD, KALRN, KANK2, KAT2A, KAT5, KBTBD12, KCNA2, KCNE2, KCNH4, KCNJ13, KCNK3, KCNK5, KCNK7, KCNN3, KEAP1, KLHDC10, KLHL29, KRI1, KRTCAP2, KY, LAMC1, LAMC2, LARP1B, LDHD, LDLR, LDLRAD2, LENEP, LIF, LINGO4, LIPA, LIPG, LPA, LPIN3, LPL, LRCH4, LRP1, LRP10, LTBP3, LY6H, LY75-CD302, MACC1, MAD2L1, MAFK, MAN2A2, MAP1S, MAP3K11, MAPK7, MAPKAPK2, MAPKAPK5, MAT1A, MAT2A, MBLAC1, MCL1, MCM7, MCU, MED22, MEOX1, MFAP4, MFSD2B, MIA3, MINDY1, MIP, MLH3, MLX, MMAA, MMP13, MMP14, MMP24, MMP3, MNT, MOB3A, MON1A, MORF4L1, MORN1, MOSPD3, MRAS, MRPL38, MRPL52, MRPL9, MRPS6, MSL2, MSMB, MST1, MST1R, MTAP, MTF1, MTFP1, MTTP, MUC1, MUC21, MUC22, MUCL3, MYBPHL, MYH11, MYH7B, MYL2, MYL6, MYL6B, MYO15A, MYO1A, MYOZ2, N4BP2L1, N4BP2L2, NAA25, NAB2, NAGLU, NAV1, NAXD, NBEAL1, NDE1, NDST2, NECTIN2, NEFH, NEK8, NEK9, NEMP1, NGFR, NICN1, NIPSNAP1, NKIRAS2, NME6, NME9, NOA1, NOC3L, NR2C2, NRIP3, NRP1, NT5C2, OASL, OAZ3, OBP2B, OGDH, OIT3, OPA3, OR10H1, OR10H4, OR10H5, OR11L1, OR14A16, OR2AE1, OR2L13, OR2L8, OR2T8, OR2W3, OR4B1, OR4C12, ORC4, OSM, OVCA2, OVOL1, P3H1, PAK1, PAN2, PAWR, PBXIP1, PCCB, PCNX3, PCOLCE, PCSK9, PDE1A, PDE4A, PDE5A, PDE8A, PDGFD, PDLIM5, PDS5B, PEAK1, PEX1, PFN4, PGF, PHACTR1, PHB1, PHETA1, PHF11, PHIP, PIF1, PLAU, PLCG1, PLEKHA1, PLEKHH2, PLEKHH3, PLEKHJ1, PLEKHM1, PLEKHO2, PLG, PLIN2, PLIN3, PLK3, PLPP3, PMFBP1, PMVK, POC1B, POC1B-GALNT4, POFUT2, POFUT4, POLG2, POLR2B, POU3F1, POU5F1, PPCS, PPIA, PPIH, PPIL4, PPM1D, PPP1R13L, PPP1R3G, PPP2R2A, PPP2R3A, PPP2R3C, PRC1, PREX1, PROCA1, PROCR, PRTG, PRUNE1, PRXL2A, PSMC3IP, PSMG3, PSORS1C1, PSORS1C2, PSRC1, PSTPIP1, PTCH2, PTGIS, PTPN11, PTPRJ, PURB, PVRIG, PWWP2B, PYGB, PYGO1, PYGO2, PYHIN1, QPCTL, QTRT1, RAB34, RAB5C, RAD54L2, RAI1, RAMP2, RAPH1, RASGRF1, RBM23, RBM48, RBM6, RBMS1, RBMS2, RBPMS2, RCBTB1, RCCD1, RCN2, RELA, REM2, REST, RETREG3, RFT1, RHOA, RIIAD1, RIMKLA, RNASEH2C, RNF112, RNF123, RNF181, RNF214, RNF215, RNF41, RNF8, RORC, RPL13, RPL23A, RPL6, RPL7A, RPRML, RPS6, RPS6KL1, RRAGA, RRBP1, RRP1B, RSPH6A, RTN4RL1, RUVBL1, S100Z, S1PR5, SAP25, SAYSD1, SBF2, SCAMP3, SCARB1, SCUBE2, SDF2, SEBOX, SEC14L2, SEC24C, SEC61A1, SETDB1, SETDB2, SF3A1, SF3A2, SF3A3, SFTPB, SFXN2, SFXN5, SGSM2, SH2B3, SH2D4B, SH2D6, SH3PXD2A, SHC1, SHE, SHISA4, SIPA1, SIX5, SKI, SLC22A1, SLC22A2, SLC22A3, SLC28A2, SLC2A12, SLC39A5, SLC44A2, SLC45A4, SLC50A1, SLC5A3, SLCO1B1, SLK, SMAD3, SMAD7, SMARCA4, SMARCA5, SMARCC2, SMG6, SMUG1, SNF8, SNRPD2, SNX32, SOCS7, SORT1, SPC24, SPECC1L, SPG7, SPHKAP, SPIN1, SPINK2, SPINK8, SPPL2C, SPR, SPRYD4, SRD5A3, SREBF1, SRFBP1, SRR, ST3GAL4, ST6GALNAC5, STAG1, STAG3, STAT2, STAT3, STAT5B, STAT6, STKLD1, STN1, SUMO4, SUPT6H, SURF1, SURF2, SURF4, SURF6, SUSD2, SVBP, SWAP70, SYMPK, SYN3, TAB2, TAF1A, TAF6, TBC1D10A, TBC1D12, TBPL1, TBXAS1, TCF19, TCF21, TCTA, TDRD10, TDRKH, TEN1, TENT4A, TENT5A, TEX2, TEX22, TEX264, TGFB1, THADA, THOC5, TIMELESS, TIMM23, TIMM29, TIMP3, TLCD1, TMED1, TMED10, TMEM116, TMEM150A, TMEM165, TMEM170A, TMEM184A, TMEM184C, TMEM231, TMEM41B, TMEM61, TMEM91, TMEM97, TNFAIP1, TNS1, TOM1L2, TOMM40, TOP1, TP53I3, TRAF4, TRAFD1, TRAIP, TRIB1, TRIM4, TRIM46, TRIM47, TRIM58, TRIM64C, TRIM65, TRIM8, TRPC4AP, TSEN15, TSPAN14, TSPAN3, TSR1, TTLL6, TUBG1, TUBG2, UBA7, UBC, UBE2Q1, UBE2Z, UBXN2A, UFL1, UHRF1, UMPS, UNC13A, UNC13D, UNC45A, UNK, UROD, USP10, USP39, USP4, USP48, USP53, UTP11, VAMP5, VAMP8, VCL, VMA12, VPS25, VWC2L, WBP2, WDCP, WDR12, WEE1, WNK4, WNT3, WNT9B, YBX1, YIPF2, ZBTB7B, ZC2HC1C, ZC3H12D, ZC3HC1, ZEB1, ZEB2, ZFP1, ZFP36L2, ZFP41, ZHX3, ZKSCAN1, ZMIZ2, ZMYND12, ZNF3, ZNF385C, ZNF397, ZNF589, ZNF638, ZNF644, ZNF652, ZNF664, ZNF676, ZNF729, ZNF827, ZNRD2, ZSCAN21, ZSCAN30

Column: Data_Sheet_2.xlsx-Table_S6-Table_S6_Associated_Genes_with_CKD_using_cFDR
Caption: pleiotropic effects and are associated with both the two diseases (Solovieff et al., 2013; **Supplementary Table 1**)  Click here for additional data file
Genes (1045): ABCA4, ABCC2, ABCF3, ABCG4, ABHD16A, ABI3, ABRAXAS2, ACIN1, ACP2, ACP4, ACSM2A, ACSM5, ACSS2, ACTL8, ACVR1C, ACVR2B, ACYP2, ADAM15, ADAMTS7, ADARB1, ADGRF1, ADM, ADRA2B, AFF4, AFG2B, AFM, AFP, AGAP5, AGBL2, AGER, AGPAT1, AHCY, AHR, AIF1, AKR1A1, AKT2, ALB, ALG3, ALMS1, AMH, AMIGO1, AMPD1, ANKRD27, ANKS6, ANTXRL, AP1G1, AP2M1, AP3D1, AP3S1, AP5B1, APH1B, APOF, APOM, ARCN1, ARFGAP2, ARHGAP12, ARHGAP9, ARHGEF10L, ARHGEF19, ARHGEF26, ARID4B, ARMC9, ARMS2, ASAP3, ASH1L, ASTL, ASTN2, ATE1, ATF6B, ATG12, ATG7, ATOH7, ATP11A, ATP12A, ATP23, ATP6V1G1, ATP6V1G2, ATPAF2, ATRIP, ATXN1, ATXN1L, ATXN2, ATXN7, ATXN7L2, AXDND1, B3GALNT2, B4GALNT2, BAG6, BAIAP3, BAK1, BAMBI, BBS9, BCAS2, BCAS3, BCL2L12, BHLHE23, BICDL2, BLVRB, BRAP, BRAT1, BRF1, BTN2A2, BTN3A1, BTN3A2, BTNL2, BUB1B, C11orf58, C14orf119, C14orf93, C19orf47, C1QTNF4, C1QTNF5, C1orf116, C1orf21, C2, C20orf141, C2CD2L, C2CD4D, C2orf78, C3orf22, C3orf49, C4BPA, C4BPB, C6orf47, C9, CA11, CA12, CAB39, CACNB1, CALML6, CAMK1D, CAMK2G, CAMK2N2, CAMKMT, CAMP, CARD10, CARMIL1, CASR, CASZ1, CBL, CBLN4, CCDC121, CCDC154, CCDC158, CCDC17, CCDC51, CCDC92, CCND1, CCNI2, CCR10, CCT7, CD86, CDC25A, CDH24, CDK11A, CDK12, CDK17, CDO1, CDR2, CDSN, CELF1, CELSR2, CELSR3, CEP164, CEP170, CEP295, CEP89, CFB, CFL1, CHAC1, CHCHD1, CHCHD4, CHST12, CHST13, CIAO1, CIMIP5, CIMIP6, CKS1B, CLCN7, CLDN6, CLDN9, CLDND1, CLIC1, CLK2, CLN8, CNNM1, CNTNAP1, COASY, COL17A1, COL6A3, COL7A1, COMMD4, COPB1, CORO1C, CORO2A, COX15, COX7B2, COXFA4L3, CPLANE2, CPN1, CPS1, CPXM1, CRIP3, CRISPLD2, CRYZL1, CSNK2B, CSPG4, CSPG5, CSTA, CSTPP1, CTCFL, CTDSP2, CTDSPL, CTSW, CUTC, CUX2, CXCL12, CYB561D1, CYP26A1, CYP26C1, CYP2R1, CYRIA, DAB2, DAO, DBN1, DBP, DCAF12, DCAF6, DCDC1, DCST1, DCST2, DCUN1D4, DDAH2, DDB2, DDIT3, DDX39A, DDX39B, DEFB110, DEFB112, DEGS2, DENND2C, DES, DHODH, DHRS11, DHX30, DHX36, DIDO1, DIP2C, DLEC1, DLL1, DLL4, DMBT1, DNAH14, DNAJB1, DNAL4, DNMBP, DNMT3L, DONSON, DOT1L, DPAGT1, DPM3, DRC12, DRC3, DUOX1, DUOX2, DUOXA2, DUSP11, DUSP2, DVL3, DYDC1, DYDC2, DYNLRB1, E2F2, ECE2, ECPAS, ECT2, EED, EFEMP2, EFNA1, EFNA3, EFNA4, EGFL8, EGFR, EGR4, EHBP1, EHBP1L1, EHMT2, EID1, EIF2B4, EIF2B5, EIF3B, ELMO1, ELOVL7, EMB, EML2, EML6, ENDOU, ENPP3, ENTPD7, ENTREP3, ERBB2, ERMP1, ESM1, ETS1, EVI2A, EVI2B, EVL, EVX2, EXD1, EXOG, EXOSC6, EZH1, F12, F2R, FAAP24, FAM120B, FAM13A, FAM162A, FAM180B, FAM20C, FAM47E, FAM89B, FARSA, FBXL20, FBXO22, FBXO41, FBXO45, FBXO46, FBXW12, FDPS, FGF14, FGF21, FGF3, FGF5, FGF6, FIBP, FKBP9, FKBPL, FLAD1, FLYWCH1, FNBP4, FNDC3B, FNDC4, FOXM1, FRMD3, FRRS1, FRY, FTO, FUT1, FUT2, FXN, FYB1, GAB2, GABBR1, GABBR2, GABRD, GADL1, GATM, GBA1, GCKR, GDF9, GGNBP2, GGPS1, GGT7, GHSR, GIGYF2, GIPC1, GIPR, GJC2, GLI1, GLS2, GMPR, GNB1, GNGT2, GNPTG, GNRH2, GOLGA6C, GOSR2, GOT1, GP2, GPANK1, GPAT2, GPBP1L1, GPN1, GPR139, GPR149, GPR15, GPR153, GPR161, GPR4, GPR87, GPSM3, GRB7, GRK6, GSDMB, GTF3C2, GTPBP4, GUK1, H2AX, H3C8, H4C8, HCFC1R1, HCN3, HDAC7, HERC3, HERC5, HES3, HINFP, HIPK4, HLA-C, HLA-DRA, HLA-DRB5, HLA-F, HLA-G, HMBS, HMGCLL1, HNRNPR, HOXC10, HOXC11, HOXC12, HOXC4, HOXC5, HOXC6, HOXC8, HOXC9, HOXD1, HOXD10, HOXD11, HOXD12, HOXD13, HOXD3, HOXD4, HOXD8, HOXD9, HPSE2, HRH1, HSD17B1, HSD17B13, HSPA1A, HSPA1B, HSPA1L, HSPA4, HTR1D, HTR2B, HTRA1, HYOU1, IBA57, ICOSLG, IDI1, IDI2, IFI30, IFT172, IFT74, IGF2R, IGFBP5, IKZF3, IL18R1, IL18RAP, IL23A, IL32, IL33R, ILDR1, IMP3, ING3, INHBC, INHBE, INO80, INPP4B, INPP5K, IQGAP2, IRF3, ISCU, IST1, ITCH, ITGB2, IZUMO1, IZUMO4, JAG1, JSRP1, KAT5, KBTBD4, KCNJ13, KCNK10, KCNK7, KIF3A, KIF5B, KLHDC7A, KLHL24, KLHL27, KLHL29, KLHL36, KLHL8, KPNA1, KREMEN2, KRTCAP2, KRTCAP3, L3MBTL3, LACTB, LARP4B, LEAP2, LENEP, LFNG, LINGO1, LIPJ, LMAN2, LMOD2, LNPK, LOXL4, LPA, LPIN3, LRCH1, LRG1, LRP10, LRP2, LRRC19, LRRC3C, LSM14B, LSM2, LST1, LTA, LTB, LTBP3, LTO1, LUZP1, LY6G5B, LY6G5C, LY6G6C, LY6G6D, LY6G6F, MACROH2A1, MADD, MAMSTR, MAN2C1, MAP1LC3A, MAP3K11, MAP4, MARVELD3, MBNL1, MCAM, MCCD1, MED1, MED12L, MED23, MED24, MFNG, MFRP, MICA, MICB, MIEN1, MIP, MIPOL1, MITF, MIX23, MLIP, MLX, MMP15, MMP25, MNT, MOB3A, MOG, MORF4L1, MPIG6B, MPPED2, MPV17L2, MRM1, MRPL39, MRPL52, MRPS26, MRPS30, MSH5, MSTO1, MSX2, MTCH2, MTX1, MTX2, MUC1, MUC21, MUC22, MUS81, MXD3, MYBPC3, MYBPHL, MYO19, MYOF, MYOZ1, MYPN, MYT1, NADK, NAP1L5, NARS2, NASP, NAT8, NCOA6, NCR3, NDST2, NDUFS3, NEB, NEIL1, NEU1, NEUROD2, NF1, NFIL3, NFKBIL1, NHERF4, NKAPL, NKX2-6, NLRX1, NOG, NOTCH4, NOTO, NPAS4, NPTXR, NPY, NR1H3, NRBP1, NRF1, NRG1, NRG4, NSD1, NSMCE4A, NTN5, NUDT19, NUP160, NUP54, OBSCN, OIT3, OMG, OR11L1, OR14A16, OR2H2, OR2K2, OR2Y1, OR4A47, OR4B1, OR4C3, OR4C46, OR4S1, OR4X1, OR4X2, OR51S1, OR5K1, OR5K2, ORMDL3, OTX1, OVOL1, P2RY13, PABIR1, PACSIN3, PAIP2B, PALMD, PAQR4, PARP9, PBLD, PBX2, PBXIP1, PCDHA1, PCDHA10, PCDHA8, PCDHA9, PCDHAC1, PCK1, PCMTD2, PCNX1, PCNX3, PDE3B, PDE4C, PDGFC, PDIA6, PDILT, PDLIM7, PDP1, PDSS2, PELI3, PEMT, PFKFB2, PFKFB4, PFN3, PGAP3, PGBD1, PHB1, PHETA1, PHLDB1, PHLPP2, PHOSPHO1, PHTF2, PIGU, PIGW, PIGY, PIP5K1B, PKLR, PKMYT1, PKN1, PLA2G4A, PLA2G6, PLAA, PLAU, PLCD1, PLCG1, PLCH2, PLCL2, PLD3, PLEKHH3, PLEKHJ1, PLIN4, PLIN5, PLXNB1, PLXND1, PNMT, POFUT2, POFUT4, POLR3E, POTED, PPARG, PPARGC1A, PPM1B, PPM1G, PPP1R1B, PPT2, PRADC1, PRDM8, PRDX1, PRELID1, PREPL, PRKACB, PRKACG, PRKAG2, PRMT1, PRMT5, PRMT8, PRR12, PRR7, PRRC2A, PRRG2, PRRT1, PRSS3, PRX, PRXL2A, PSMA1, PSMA5, PSMA7, PSMB11, PSMB5, PSMC3, PSMC3IP, PSMD1, PSMD6, PSORS1C1, PSORS1C2, PSRC1, PTCH1, PTGER1, PTGS2, PTPMT1, PTPN21, PTPN9, PTPRA, PTPRJ, PTX4, PYGO2, QKI, QPCTL, R3HDM2, RAB24, RAB3A, RAB8B, RAI1, RAN, RANBP3L, RAPGEF3, RAPSN, RASA2, RASGRF1, RASIP1, RBKS, RBM23, RBM34, RBMS2, RELA, REM2, RERG, RETREG3, RGS14, RGS9BP, RHOV, RHPN2, RNASEH2C, RNF168, RNF26, RNF5, RNLS, ROCK2, RP1, RP9, RPL19, RPRML, RPS27L, RRAS2, RRP1B, RUSC1, S100A10, S100A11, SAPCD1, SART3, SBF2, SCAF1, SCAMP3, SCARB2, SCN5A, SCUBE2, SCYL1, SDCCAG8, SEC24C, SECISBP2L, SELPLG, SEMA6B, SERTAD1, SERTAD2, SERTAD3, SF3A2, SFRP1, SH2B3, SH2D4B, SH3BP4, SHC1, SHC4, SHF, SHISA5, SHROOM1, SHROOM3, SHTN1, SIN3A, SIPA1, SIX5, SKAP1, SKIC2, SKP2, SLC10A1, SLC10A7, SLC15A2, SLC17A9, SLC19A2, SLC22A1, SLC22A2, SLC22A3, SLC22A7, SLC25A13, SLC25A29, SLC25A47, SLC26A6, SLC28A2, SLC30A4, SLC34A1, SLC35E2B, SLC39A13, SLC39A8, SLC3A1, SLC44A4, SLC47A1, SLC48A1, SLC4A1AP, SLC50A1, SLC66A3, SLC7A13, SLC7A9, SLC9A2, SLC9A4, SLK, SLX9, SMAD1, SMARCC1, SMCO1, SMIM29, SMO, SMYD5, SNF8, SNRPD2, SNUPN, SNX11, SNX17, SNX32, SNX33, SNX6, SOBP, SORL1, SORT1, SOWAHA, SOX4, SOX6, SPATA31H1, SPATA7, SPEG, SPHK2, SPI1, SPRYD4, SPTBN1, SQOR, SREBF1, SS18L1, SSH1, STAC2, STAMBP, STARD3, STARD7, STAT2, STBD1, STC1, STK17B, STK35, STN1, STX2, SUN2, SUPT3H, SUPT7L, SWAP70, SYNPO2L, SYPL2, SYT1, TACC2, TAF1D, TAF4, TAFA2, TAT, TBC1D2, TBC1D3B, TBCE, TBPL1, TBX2, TBX4, TCAP, TCEA3, TCF21, TCF7L1, TCHHL1, TDRD12, TEAD4, TECR, TFAP2B, TFAP2D, TFCP2L1, TFDP2, TGFBR2, THBS3, THEM4, THEM5, THOC6, THOC7, TIAM1, TIE1, TIMELESS, TINAG, TIPRL, TMEM119, TMEM127, TMEM229B, TMEM239, TMEM266, TMEM268, TMEM43, TMEM50B, TMEM52, TMEM69, TMEM89, TNF, TNFRSF12A, TNFSF10, TNP1, TNPO3, TOM1L2, TOX3, TP53INP2, TPBG, TPRKB, TRAPPC10, TREH, TREX1, TRIB1, TRIB2, TRIM15, TRIM32, TRIM46, TRIM64C, TSBP1, TSPAN12, TSPAN14, TSPAN33, TSPAN9, TSPYL6, TUBG1, TUBG2, TULP3, TXNRD3, UBAP2, UBE2H, UBE2Q2, UBE2R2, UCN2, UMOD, UNCX, UQCC4, UQCRC1, UQCRQ, UROC1, USP10, USP38, VARS1, VCL, VDR, VEGFA, VILL, VPS16, VPS18, VWA5B2, VWA7, WAC, WARS1, WASL, WDPCP, WDR25, WDR37, WDR5B, WDR72, WNT9B, YOD1, YY1, ZBP1, ZBTB12, ZBTB16, ZBTB38, ZBTB7B, ZCCHC10, ZFP57, ZHX3, ZKSCAN4, ZNF205, ZNF318, ZNF436, ZNF512, ZNF513, ZNF572, ZNF648, ZNF652, ZNF676, ZNRD2, ZPBP2, ZPLD1
